Paper: PMC5587759
Gene lists read by software from the paper's tables and supplementary files (Rummagene). Names were converted to human gene symbols, whatever the organism studied; row order is not kept.

Column: 41598_2017_Article_10237.nxml--Patient
Caption: = 4, myelodysplastic syndrome (MDS, n = 4), acute lymphocytic leukemia (ALL, n = **2**)  Topical medication of patientsG1G2G3G4G5G6G7G8G9G10G11G12C1C2C3C4C5C6C7C8C9C10
Genes (15): C6 PRB3 C4A C3 CLIC1 C5 C12orf57 WHR1 C9 GPANK1 C2 BAG6 C7 MSH5 C6orf47
